Source: Rummagene, which extracts columns of genes from supplementary tables. Genes are given as human symbols even where the study used another organism, and not in the table's order.

Genes (18): FGFR3, HRAS, FGFR1, NRAS, EGFR, ERBB2, PDGFRA, CDK4, AKT1, RET, FLT3, MET, BRAF, JAK2, AKT2, PIK3CA, KRAS, KIT
Column: CAM4-8-3120-s001.doc-0-ABL1
Caption: genes and hot‐spot pathogenic variants analyzed within the OncoCarta panel are provided within Table **S1**  Click here for additional data file

Paper: PMC6558499
